Gene lists read by software from the paper's tables and supplementary files (Rummagene). Names were converted to human gene symbols, whatever the organism studied; row order is not kept.

Genes (425): BMP2, CYP4F2, FOXO3, DKK1, GNG11, ST3GAL1, VDR, UBE2L6, CDC25A, HNF1B, NAMPT, CDK7, CCNF, IGFALS, DGKE, DNAJA4, ITGB1, IL13RA2, DCK, ATP5PO, PTEN, MDM2, COL5A1, PLPP1, FOSL1, IFI44L, NOS3, GGT7, CD36, THRB, LCP2, TPM4, MYL9, PDE4D, GHRL, COX6C, UBA7, NME6, ENTPD1, JAK2, DCTPP1, AKT2, RXRB, PLG, FOS, COX6B1, IRF1, GCLC, C7, CCR8, MMP2, DGKH, CD6, SPHK1, VEGFA, KDR, OSM, ONECUT1, RASGRF1, CCL2, UBC, KERA, CCR9, CDK15, RASGRF2, GNG7, TIMP1, CD3D, IL2, CXCL9, GRAP2, IFNG, GK, PLD1, PTPN11, NDUFA13, CXCL14, SHC4, SMAD7, COL1A2, NCOA6, ITGA8, CXCR2, CCR10, SKP2, CXCR4, UBE2N, CCNB2, ESRRA, CKS1B, SH2B3, B4GAT1, CFI, COL4A2, CHUK, CCR3, ADCY10, HIF1A, GNG2, MYH2, GNAZ, MMP9, PTPN6, GOT1, COL11A2, CDC25C, C4BPA, SOD2, ALDH4A1, CCNE1, LPIN1, PGR, CXCL12, CCNB1, LCK, NR1H2, CCL25, FYB1, ENTPD3, VCAM1, TYROBP, ST3GAL4, IFIT1, CDC20, MX1, NDUFC2, PLA2G12B, RELA, IRF3, CCL3L1, IL20RB, MUC4, CD14, GZMA, CD4, NCK1, HSPA2, EPRS1, CD3E, ACP6, IRF2, SENP1, JAK3, HNF1A, HMGB2, RIC8A, CDK5, CDS1, CXCR5, TNF, PLAU, NR0B1, B3GNT3, SP1, PLK5, CCL8, NOS2, PLCG1, DECR1, COL11A1, CHST1, ITGA11, GPC6, HSP90AB1, FLAD1, IRF7, CD3G, C2, CDK2, DBNL, TGFB3, ACKR4, GCNT1, ITGA4, GNAI1, AK5, CCR5, ITGA2B, SPP1, SIN3A, ACKR2, EGR1, XAF1, PDE9A, CD59, ACVR1C, ITGB7, LGALS3, PRELP, CSNK2A1, FRK, IL17A, GGT6, UQCR10, CD44, GMPR2, NCOA3, CXCL11, HSF1, CYP2E1, AQP9, SMAD6, UBB, NT5E, MAPK14, ITGB4, GAD1, C8G, MYC, VCAN, IRS1, CCNE2, INHBA, GLUD1, PLPP3, GAD2, MED1, IL4, COL6A3, HRG, CDK3, FOXA1, GNB2, CXCL2, SKAP1, CCR7, RSAD2, JUN, COX6A1, UBA52, RIC8B, CD247, GRB2, IARS1, ENTPD8, AKT3, ACKR3, CREM, PDE4B, USP18, NR4A2, PIK3R4, CDK1, E2F4, CFTR, PPARD, PLK4, ASNS, APEX1, AGPAT1, IFIT2, ST6GALNAC2, VAV2, HSD3B1, HNF4A, VAV1, UBE2D2, PLK2, CXCL8, CMPK2, ALB, HBEGF, EP300, NR2F1, CCL21, PLPP2, SRC, CUL1, CDC6, TLR7, PLAT, LUM, IL5, CACNA1A, SMAD4, ENPP1, IL15, ALOX5, COX5B, ST6GALNAC4, FOXA2, AGPAT4, MMP13, C8A, GSS, GMPR, EDN1, MMP1, NR0B2, TNFAIP6, CHEK1, C8B, TXK, GNB3, COL3A1, CCL5, LCLAT1, PTGS1, MBOAT1, CCL22, COL6A2, CCNA2, CDC25B, GNB5, SHC1, ITGA5, CDO1, TLR2, GNAT1, TP53, CSF1R, SMAD9, C4BPB, ANPEP, ATP5MG, ENTPD4, FCER1G, B4GALT5, BLVRB, GPSM2, C4A, IL7, CYP1A2, GPC1, CTNNB1, PLA2G4A, UPRT, PHLPP1, MAP4K1, RXRG, COL4A6, IL13, PKM, GCLM, CXCL10, CYP1A1, IGF1, PLK3, HDDC3, NR3C1, GLS, ALOX15, XCR1, E2F5, KAT2A, MUC20, CORO1B, TAC1, SOX9, KAT2B, FMOD, STAT3, IL18, MUC15, IL10, ITGB3, BDNF, GGT1, CCR1, TLR3, AR, EGLN3, ESR2, SDC1, ITGA2, GPC2, CDK9, ERBB2, TLR6, CDC27, MUC13, CHST2, DCTD, OMD, RRM2B, GNAI2, CSNK2A2, DCLK2, OAS1, GGT5, ZAP70, ANP32A, AQP7, COL5A3, SMAD2, HDAC3, CDKN1A, NR1H3, GUK1, TPM2, COL13A1, ANGPTL4, KLRK1, THBS1, GNAI3, LAT, CFL2, NR1I2, PLAAT3, PPARG, SERPINE2, ICAM1, FABP5, CSF2, PARP9, ELAVL1, CCNA1, CXCR6, CD2, SLC2A2, RIGI, CCL19, DSTN, ALOX12, EPAS1, C5, MMP3, LEP, CXCR3, COL4A1, STING1, XPA, FADS2, MMP14, LPIN3
Column: 41536_2021_194_MOESM3_ESM.xls-NodeInfo-DisplayName; 41536_2021_194_MOESM3_ESM.xls-NodeInfo-GeneSymbol
Caption: For reading of individual protein members in the 29 clusters (please cf. Supplementary Data **1**)  Supplementary Data 1

Paper: PMC8642541
